Paper: PMC9399624
Gene lists read by software from the paper's tables and supplementary files (Rummagene). Names were converted to human gene symbols, whatever the organism studied; row order is not kept.

Column: Table_2.xlsx-Sheet1-Abbreviation
Caption: signaling pathway (hsa04151) ( Figure 7A ). Then, the intersection of 354 targets ( **Supplementary Table 2**)  354 genes in PI3K-Akt signaling pathway. All targets of PI3K-Akt signaling pathway were downloaded from the KEGG database (http://www.genome.jp/kegg/). A total of 354 pathway targets were obtained  Click here for additional data file
Genes (354): AKT1 AKT2 AKT3 ANGPT1 ANGPT2 ANGPT4 AREG ATF2 ATF4 ATF6B BAD BCL2 BCL2L1 BCL2L11 BDNF BRCA1 C8orf44-SGK3 CASP9 CCND1 CCND2 CCND3 CCNE1 CCNE2 CD19 CDC37 CDK2 CDK4 CDK6 CDKN1A CDKN1B CHAD CHRM1 CHRM2 CHUK COL1A1 COL1A2 COL2A1 COL4A1 COL4A2 COL4A3 COL4A4 COL4A5 COL4A6 COL6A1 COL6A2 COL6A3 COL6A5 COL6A6 COL9A1 COL9A2 COL9A3 COMP CREB1 CREB3 CREB3L1 CREB3L2 CREB3L3 CREB3L4 CREB5 CRTC2 CSF1 CSF1R CSF3 CSF3R CSH1 CSH2 DDIT4 EFNA1 EFNA2 EFNA3 EFNA4 EFNA5 EGF EGFR EIF4B EIF4E EIF4E1B EIF4E2 EIF4EBP1 EPHA2 EPO EPOR ERBB2 ERBB3 ERBB4 EREG F2R FASLG FGF1 FGF10 FGF16 FGF17 FGF18 FGF19 FGF2 FGF20 FGF21 FGF22 FGF23 FGF3 FGF4 FGF5 FGF6 FGF7 FGF8 FGF9 FGFR1 FGFR2 FGFR3 FGFR4 FLT1 FLT3 FLT3LG FLT4 FN1 FOXO3 G6PC1 G6PC2 G6PC3 GH1 GH2 GHR GNB1 GNB2 GNB3 GNB4 GNB5 GNG10 GNG11 GNG12 GNG13 GNG2 GNG3 GNG4 GNG5 GNG7 GNG8 GNGT1 GNGT2 GRB2 GSK3B GYS1 GYS2 HGF HRAS HSP90AA1 HSP90AB1 HSP90B1 IBSP IFNA1 IFNA10 IFNA13 IFNA14 IFNA16 IFNA17 IFNA2 IFNA21 IFNA4 IFNA5 IFNA6 IFNA7 IFNA8 IFNAR1 IFNAR2 IFNB1 IGF1 IGF1R IGF2 IGH IKBKB IKBKG IL2 IL2RA IL2RB IL2RG IL3 IL3RA IL4 IL4R IL6 IL6R IL7 IL7R INS INSR IRS1 ITGA1 ITGA10 ITGA11 ITGA2 ITGA2B ITGA3 ITGA4 ITGA5 ITGA6 ITGA7 ITGA8 ITGA9 ITGAV ITGB1 ITGB3 ITGB4 ITGB5 ITGB6 ITGB7 ITGB8 JAK1 JAK2 JAK3 KDR KIT KITLG KRAS LAMA1 LAMA2 LAMA3 LAMA4 LAMA5 LAMB1 LAMB2 LAMB3 LAMB4 LAMC1 LAMC2 LAMC3 LPAR1 LPAR2 LPAR3 LPAR4 LPAR5 LPAR6 MAGI1 MAGI2 MAP2K1 MAP2K2 MAPK1 MAPK3 MCL1 MDM2 MET MLST8 MTCP1 MTOR MYB MYC NFKB1 NGF NGFR NOS3 NR4A1 NRAS NTF3 NTF4 NTRK1 NTRK2 OSM OSMR PCK1 PCK2 PDGFA PDGFB PDGFC PDGFD PDGFRA PDGFRB PDPK1 PGF PHLPP1 PHLPP2 PIK3AP1 PIK3CA PIK3CB PIK3CD PIK3CG PIK3R1 PIK3R2 PIK3R3 PIK3R5 PIK3R6 PKN1 PKN2 PKN3 PPP2CA PPP2CB PPP2R1A PPP2R1B PPP2R2A PPP2R2B PPP2R2C PPP2R2D PPP2R3A PPP2R3B PPP2R3C PPP2R5A PPP2R5B PPP2R5C PPP2R5D PPP2R5E PRKAA1 PRKAA2 PRKCA PRL PRLR PTEN PTK2 RAC1 RAF1 RBL2 RELA RELN RHEB RPS6 RPS6KB1 RPS6KB2 RPTOR RXRA SGK1 SGK2 SGK3 SOS1 SOS2 SPP1 STK11 SYK TCL1A TCL1B TEK TGFA THBS1 THBS2 THBS3 THBS4 THEM4 TLR2 TLR4 TNC TNN TNR TNXB TP53 TSC1 TSC2 VEGFA VEGFB VEGFC VEGFD VTN VWF YWHAB YWHAE YWHAG YWHAH YWHAQ YWHAZ

Column: Table_1.xlsx-Sheet1-Gene
Caption: in an Excel spreadsheet, a total of 597 active ingredient targets were obtained ( **Supplementary Table 1**)  597 predicted target genes. The Canonical SMILES numbers of the 34 active chemical components were entered into the Swiss Target Prediction database (http://www.swisstargetprediction.ch/) and their potential action targets against Homo sapiens were predicted according to their chemical structures  Click here for additional data file
Genes (26): ABCG2 ACLY ADORA2A AKR1B1 AKT1 ALDH2 ALOX5 AR BBOX1 CA12 CA2 CES1 CHRNA7 CYP19A1 DDO DPP4 ESR1 GABRA3 GLO1 HCAR2 KDM1A MAOB NFKB1 PTPN1 SLC6A12 TNFSF10

Column: Table_1.xlsx-Sheet1-Unnamed_3
Genes (25): ACHE ADORA1 CA1 CA2 CA7 CA9 CALM3 CHDH CYP19A1 ESR1 ESR2 FDFT1 FOLH1 GABBR1 GABRA2 GDA HCAR2 IL2 KHDRBS1 ODC1 PDE5A PDPK1 PNMT PPARG SLC5A1

Column: Table_1.xlsx-Sheet1-Unnamed_4
Genes (24): ABCB1 ABCG2 ADORA2A ADORA2B AKR1B1 CA1 CA12 CA3 CES1 CES2 CHRNA7 EGFR ESR1 ESR2 FGF21 NPC1L1 NUP62 PPARG SLC22A6 SLC5A2 SLC6A1 SPHK1 TNF XDH

Column: Table_1.xlsx-Sheet1-Unnamed_5
Genes (23): ABCG2 ACE ADORA3 AKR1B1 ANPEP CA1 CA3 CA6 CA7 CA9 CDK2 CYP19A1 EGFR EGLN1 ESR2 GABPA KCNH2 PPARA PPARG PTGER2 PTPN1 PTPN6 TYR

Column: Table_1.xlsx-Sheet1-Unnamed_6
Genes (25): ABCB11 ADK ADRA2A ALOX15 ALOX5 CA12 CA14 CA6 CA7 CCNE1 CES2 CYP19A1 ESR2 GPX4 HMGCR HSD17B1 MAOA MET NAAA PTGFR REN SLC16A1 SLC5A4 SLC6A12 XDH

Column: Table_1.xlsx-Sheet1-Unnamed_7
Genes (25): ADORA1 ADRA2B BACE1 CA1 CA12 CA14 CA4 CA5A CA9 CCR3 CES1 CYP19A1 ESR1 FNTA GABRR1 GTF2H1 HSPA8 HTT LIPE MAOB PLA2G1B PTPN11 SLC22A6 TBXAS1 TLR4

Column: Table_1.xlsx-Sheet1-Unnamed_8
Genes (24): ABCG2 ADRA1A AGTR1 CA13 CA14 CA2 CA6 CA7 CA9 EGLN1 EIF4A1 ESR1 HSPA5 ITGAL KCNA3 MMP1 NFE2L2 NOS2 NR1H4 PPARG PPP2CA PTPN1 RXRA STAT3

Column: Table_1.xlsx-Sheet1-Unnamed_9
Genes (23): ABCG2 ADA AKR1B1 ANPEP CA14 CA2 CA3 CA5A CA5B CA9 CDK5R1 CHRNA7 DCTN4 EPHX2 ERN1 G6PD IDO1 MAOB MECP2 PPARD PRSS1 PTGS1 SLC5A2

Column: Table_1.xlsx-Sheet1-Unnamed_10
Genes (23): ADORA1 ALDH2 BACE1 CA4 CA5A CA5B CA9 CTSL FLT3 GABBR2 GAPDH GPBAR1 HCAR2 HPGD HSD17B1 HSD17B3 MALT1 PDPK1 PPARG PTGS1 SLC28A3 SLC5A2 SQSTM1

Column: Table_1.xlsx-Sheet1-Unnamed_11
Genes (20): ADORA1 AHCY CA1 CA13 CA2 CA5B CCNB3 CTSL F2 FFAR1 HSD11B1 HSD17B3 ITGA2B KDM4E KEAP1 MAOB PLA2G1B PPARG PTGS1 PTGS2

Column: Table_1.xlsx-Sheet1-Unnamed_12
Genes (20): ACLY ADORA1 ADORA3 AKR1B1 CA14 CA5A CA7 CCNB3 CES1 CSF1R EHMT1 GABPA HSP90AA1 LTA4H MAOB NOS2 PAM PTGS1 RXRA TDP2

Column: Table_1.xlsx-Sheet1-Unnamed_13
Genes (22): ACHE AKR1B1 ALOX5 APP AR BACE1 CA1 CA13 CA3 CDK5R1 CDK6 CYP1B1 DUSP1 EHMT2 ESR1 GABRB2 HMOX1 MME RXRA SDHB TRPV1 XDH

Column: Table_1.xlsx-Sheet1-Unnamed_14
Genes (22): ACE2 ACHE ADORA3 APP CA12 CHRNA7 CYP1B1 DHODH ERN1 F3 GABRG2 HSD17B1 LDHA MAOA MAPK14 MCL1 MMP9 NFE2L2 PTPRC SHBG SYK VDR

Column: Table_1.xlsx-Sheet1-Unnamed_15
Genes (22): ABCC1 BCHE CA12 CA4 CA5B CA9 CDC25B COMT CYP19A1 EPHX2 GABBR1 GPR35 HSD17B1 KEAP1 LDHB MMP1 NCOA2 NQO2 PTGS1 SETD7 TAS2R31 TYR

Column: Table_1.xlsx-Sheet1-Unnamed_16
Genes (22): ABCB1 ABCC1 ACHE ADORA1 BCHE CCND1 CHEK1 EGFR ERN1 ESR1 GABPA GABRB3 GCK GRK2 HSD17B3 MMP2 PLA2G1B POLB TNKS2 TRPA1 TTR TYR

Column: Table_1.xlsx-Sheet1-Unnamed_17
Genes (22): ADORA1 AKR1C2 ALDH5A1 ALOX5 BRS3 CA2 CA7 CDC25A CES2 CSNK2A1 HSD17B1 MMP12 NFE2L2 NQO1 ODC1 PDGFRB PLA2G1B PTPN1 SLC5A1 SRM TGM2 TNKS

Column: Table_1.xlsx-Sheet1-Unnamed_18
Genes (19): ADORA3 AKR1B10 AKR1C1 AMD1 CA13 CA3 CA7 COMT CYP1B1 FLT4 HDAC6 KDR MMP8 MMP9 ODC1 PDE10A PIM1 SHBG TYR

Column: Table_1.xlsx-Sheet1-Unnamed_19
Genes (18): ABAT ACHE ADORA3 AKR1B10 CA12 CA3 CA4 CASP3 CBR1 FABP4 GPR35 HDAC1 HDAC6 IGF1R KMO MMP1 PDCD4 TAS2R31

Column: Table_1.xlsx-Sheet1-Unnamed_20
Genes (21): APP CA9 CBR1 CCNA2 CDK9 EGFR ERBB2 F3 FUT7 HDAC8 HSD17B2 INSR LCK MAOB MMP13 MMP2 ODC1 PPARA SRC TAS2R31 TNKS2

Column: Table_1.xlsx-Sheet1-Unnamed_21
Genes (19): ADORA2B ADORA3 ADRA2B BACE1 CA12 CASP7 CCND1 CDK2 CTSL DPP4 FABP3 HDAC3 MLYCD MMP12 NFE2L2 PPARG PTPN1 SLC5A2 TNKS

Column: Table_1.xlsx-Sheet1-Unnamed_22
Genes (20): ABCG2 BACE1 CA12 CAPN2 CBR1 CHRM3 EGFR ERBB2 ESR2 FABP5 FUT7 GRIA1 MAOB NOTUM PDGFRB PDK1 PNP PTK2 STAT3 TAS2R31

Column: Table_1.xlsx-Sheet1-Unnamed_23
Genes (19): ADORA1 APEX1 AURKA BACE1 CA12 CA7 CAPN1 DAO EGFR FLT4 GSK3B HSD11B1 KCNA3 MAPK1 NAE1 PLK1 PPARD PTGS1 SLC6A2

Column: Table_1.xlsx-Sheet1-Unnamed_24
Genes (17): ABCC1 ADORA2A ADORA3 ALOX15 ALPL AR CA4 CSNK2A1 DAO ESR2 FFAR1 GSK3B IGF1R PDE3A PIK3CD PLA2G1B SLC29A1

Column: Table_1.xlsx-Sheet1-Unnamed_25
Genes (17): AKR1B1 ALB CA4 CDC25B CTSL ESR2 FABP2 GRM5 INSR MAOA MCL1 MET PDE3B PIK3CG PTPN1 SETD2 SRD5A1

Column: Table_1.xlsx-Sheet1-Unnamed_26
Genes (19): ADORA1 AKR1C1 CARM1 CDK2 CYP1B1 ESR1 HSD11B2 KDM2A MAPK8 MAPKAPK2 MCL1 MMP13 ODC1 PTPN2 RAF1 SLC29A1 TAS2R31 TEK TLR4

Column: Table_1.xlsx-Sheet1-Unnamed_27
Genes (17): ABCB1 AKR1B10 AKT1 AURKB BRAF CASP3 CYP1B1 ESR1 ESR2 HAO1 HDAC8 LCK MMP12 PHF8 PRMT1 PTGS1 PTPN1

Column: Table_1.xlsx-Sheet1-Unnamed_28
Genes (17): AKR1B10 BACE1 CA7 CASP7 CHRNA7 DOT1L ESR2 GSK3B KDM7A LCK MET MMP13 NAAA NPY5R SHBG SLC10A2 UGT2B7

Column: Table_1.xlsx-Sheet1-Unnamed_29
Genes (18): ADAM17 AHR CTSK CYP1A1 CYP1B1 ERBB2 KDR MAOA MAP3K8 MAPKAPK2 MMP1 MMP13 P2RY1 PTPRS SERPINA6 SLC5A2 SRC TBXAS1

Column: Table_1.xlsx-Sheet1-Unnamed_30
Genes (17): ADORA1 ADRB3 AMY1A CTSD CYP1A2 EPHB4 HDAC5 MAOB MMP7 ODC1 OXER1 P2RY11 PIP4K2C PTK2 PTPN1 RXRA SHBG

Column: Table_1.xlsx-Sheet1-Unnamed_31
Genes (17): ABCC1 ALDH2 CCNE2 CYP3A4 FLT3 GRK6 HDAC7 HSD17B3 HSPA1A KDR MMP8 NQO2 PLA2G2A RNPEP SLC16A3 SMS THRA

Column: Table_1.xlsx-Sheet1-Unnamed_32
Genes (18): CA4 CFTR CYP1B1 ERN1 FOLH1 GABBR1 GABRA2 GRK1 HDAC11 LNPEP MMP12 MMP13 NUAK1 PARP10 PLA2G2A PLK1 POLB THRB

Column: Table_1.xlsx-Sheet1-Unnamed_33
Genes (18): AKR1B10 CA7 CDK5R1 CPA1 CSNK2A1 CTSV FBP1 FGR HDAC4 HDAC6 HSD17B2 IDO1 PARP1 PLA2G2A PLA2G5 REN SLC22A6 TERT

Column: Table_1.xlsx-Sheet1-Unnamed_34
Genes (18): CBR1 CTSL EGFR EPHB4 GABRA2 GCGR HDAC8 HDAC9 HSD17B2 HTR2B KMO LYN MET MTAP PLA2G5 SLC29A1 SLC5A2 TAS1R3

Column: Table_1.xlsx-Sheet1-Unnamed_35
Genes (18): AKR1B1 AKR1C3 ALOX5 AURKA CA6 FHIT FNTB HDAC1 HDAC10 HSD17B1 HTR2C ICAM1 MB PLA2G10 PLA2G5 PLK4 POLB PTGS2

Column: Table_1.xlsx-Sheet1-Unnamed_36
Genes (17): ADORA2B CASP3 EGFR GABRB2 HDAC3 HTR7 ITGB2 KMT2A MELK MIF MMP12 PARP1 PDE7A PDK1 SHBG TEK TTR

Column: Table_1.xlsx-Sheet1-Unnamed_37
Genes (16): AKR1B10 AKT1 AURKA CCNB3 CNR1 GABRG2 GSK3A HSD17B1 KDM4E MAPK14 NAAA PDGFRB PLA2G2A RNASEH1 SUV39H1 TAS1R1

Column: Table_1.xlsx-Sheet1-Unnamed_38
Genes (15): ACHE ALOX5 AURKA CASP6 CDK2 CTSB CYP1A2 GLO1 HDAC5 INMT ITGB3 KDM3A PLA2G5 SIRT2 VCP

Column: Table_1.xlsx-Sheet1-Unnamed_39
Genes (14): BACE1 CASP7 CHEK1 DAO GRM5 KDM6B KLK2 LCK MMP12 MMP9 PLAUR RPS6KB1 S1PR3 SMYD2

Column: Table_1.xlsx-Sheet1-Unnamed_40
Genes (14): CASP8 CBR1 CD38 CLK1 EZH2 FTO GSR KIT MAP3K8 MMP8 PTPN1 RET ROCK1 S1PR1

Column: Table_1.xlsx-Sheet1-Unnamed_41
Genes (14): ADAM17 ADORA2A BRAF DYRK1B EZH1 GHSR KDM4A MAPK14 NCOR2 NQO2 PDK1 ROCK2 TOP1 TTR

Column: Table_1.xlsx-Sheet1-Unnamed_42
Genes (14): ADAM17 ADORA2B ARG1 BCL2L1 CA4 EPHB4 KDM4C MAPK8 MMP9 SCD SERPINE1 SETDB1 SLC5A2 SREBF2

Column: Table_1.xlsx-Sheet1-Unnamed_43
Genes (14): ACE BCL2 CA6 CCND3 CLK1 ERN1 GCK HSPA1A KDM4E MMP8 ODC1 PNMT SLC29A1 TUBB1

Column: Table_1.xlsx-Sheet1-Unnamed_44
Genes (14): CA13 CAPN1 CASP2 CTSK DNMT3B DYRK1B GCGR KCNH2 MBD2 ME1 NUAK1 RELA TOP2A XDH

Column: Table_1.xlsx-Sheet1-Unnamed_45
Genes (13): AKR1B1 ALOX5 ALPL CSNK1A1 ESR1 FYN HPGDS MAPKAPK2 PIK3CA PTPN11 SQLE TLR9 TYR

Column: Table_1.xlsx-Sheet1-Unnamed_46
Genes (13): AHR AKR1B1 ALDH2 BRAF CTSS ESR2 FGR HPGDS HSPA1A LCK MMP3 NR1H4 PTPRCAP

Column: Table_1.xlsx-Sheet1-Unnamed_47
Genes (13): BMP4 ESRRA ESRRB GCGR HRH3 LYN MMP3 NR1H4 QDPR RARS1 SCD SLC16A1 SREBF2

Column: Table_1.xlsx-Sheet1-Unnamed_48
Genes (13): ALDH1A1 BRAF CCND1 CTSB DYRK1A GSR HDAC7 MMP1 MMP16 PARP1 PFKFB3 PLA2G2A TLR9

Column: Table_1.xlsx-Sheet1-Unnamed_49
Genes (13): AKR1B10 AKR1C3 ALDH3A1 ALK CCNE1 CDA ESRRA HSP90AB1 IKBKE MMP1 MMP8 RET SRD5A1

Column: Table_1.xlsx-Sheet1-Unnamed_50
Genes (12): ADAM17 ALOX15 CA2 DUT ESRRB GCGR HDAC1 HDAC10 MAPK10 PTGS2 PTK2B TAOK1

Column: Table_1.xlsx-Sheet1-Unnamed_51
Genes (13): ABCG2 CA1 CA5B CCNE1 GSK3B KLK1 MMP14 PARP1 PLAUR PRKCE RAF1 SRC TBK1

Column: Table_1.xlsx-Sheet1-Unnamed_52
Genes (13): CA12 CDK5 CDK5R1 CYP11B1 F3 GSK3A HSD17B2 IDO1 KLK2 MDM2 NTRK2 PIM1 TAOK3

Column: Table_1.xlsx-Sheet1-Unnamed_53
Genes (13): ACHE ADORA2B AURKB CA9 CCR4 ELANE GLI1 HPGDS HSP90AA1 HTR1A NOS2 RPS6KB1 TYR

Column: Table_1.xlsx-Sheet1-Unnamed_54
Genes (12): AURKA BRAF CTSK CYP11B2 GRM5 GSK3B HTR3A MAP2K1 NFKB1 NGFR NOX4 P2RX1

Column: Table_1.xlsx-Sheet1-Unnamed_55
Genes (13): ADORA3 AKR1C3 BRAF CCND1 CDC25A HSD17B1 HTR1A KDR MMP8 OPRM1 PIM2 ROCK1 TNNI3K

Column: Table_1.xlsx-Sheet1-Unnamed_56
Genes (12): ACE AKR1B1 AKR1C1 AKR1C3 CYP1A1 FASN HTR5A MMP16 OPRD1 S1PR3 TRPV1 TUBB3

Column: Table_1.xlsx-Sheet1-Unnamed_57
Genes (13): ABCB1 AKR1C1 AR CDK5 CHRM4 CYP1A2 ERN1 MMP12 MMP13 MMP15 PRMT7 RPS6KB1 S1PR1

Column: Table_1.xlsx-Sheet1-Unnamed_58
Genes (13): AURKA CDC25B CDK4 CHRM5 DAPK1 FASN FBP1 GBA1 ITGAL MMP26 PIK3CA PLA2G7 SNCA

Column: Table_1.xlsx-Sheet1-Unnamed_59
Genes (13): CCNA1 CHRM2 COMT ERN1 FASN FGFR1 HDAC4 MDM4 METAP2 MPG OGA SNCA TOP2A

Column: Table_1.xlsx-Sheet1-Unnamed_60
Genes (13): ALDH2 BCHE CALM1 CCNA2 CHRM1 CSF1R GLO1 HDAC9 JAK3 PARG PLEC RET TYR

Column: Table_1.xlsx-Sheet1-Unnamed_61
Genes (12): ALDH5A1 AVPR1A BACE1 CA7 CDK2 ESRRA F3 GABRA3 LCK RPS6KA2 SGK1 TRPM8

Column: Table_1.xlsx-Sheet1-Unnamed_62
Genes (12): ABAT ACE CA13 EP300 ESRRB GABRG2 HCRTR2 MDM2 PARP1 PSEN2 ST6GAL1 TAOK1

Column: Table_1.xlsx-Sheet1-Unnamed_63
Genes (12): ACHE CDK2 GAA HCRTR1 HTR3A MAPT MERTK NAAA PDK1 REN TAOK3 TSPO

Column: Table_1.xlsx-Sheet1-Unnamed_64
Genes (12): AR BCHE CHRNA7 EDNRA GABRB2 IARS1 NFKB1 PARP1 PDE2A SERPINE1 SSTR2 TOP2A

Column: Table_1.xlsx-Sheet1-Unnamed_65
Genes (11): CCNE1 ERBB2 FLT3 GABRA5 IGF1R KCNA3 MAOA MMP7 PIK3CB PIM1 TRPV1

Column: Table_1.xlsx-Sheet1-Unnamed_66
Genes (12): AHR CA14 CCNE1 CDK2 EGFR GABRA1 INSR MMP3 NCOR2 PDE4B PDE7A PIK3CG

Column: Table_1.xlsx-Sheet1-Unnamed_67
Genes (11): AKR1B10 AURKB CDK4 ITK KDM2A MELK NAAA SLC28A2 SREBF2 SYK TNF

Column: Table_1.xlsx-Sheet1-Unnamed_68
Genes (11): ADRA2A CCNA1 CFD COMT DRD4 FUCA1 HPGD JAK2 MTOR TGFBR1 TPMT

Column: Table_1.xlsx-Sheet1-Unnamed_69
Genes (11): ADRA2C CCNA2 CTNNB1 CTSD CYP26A1 IDO1 KLK1 MMP1 MYLK PLK1 RAF1

Column: Table_1.xlsx-Sheet1-Unnamed_70
Genes (10): ADRA2B CDK4 F2 FLT1 IMPDH1 KLK2 MGLL MPO PDE6C SLC10A2

Column: Table_1.xlsx-Sheet1-Unnamed_71
Genes (9): BRAF HSP90AA1 KCNA5 MAPK10 MMP25 PDGFRB PIK3R1 RPS6KA3 SLC13A5

Column: Table_1.xlsx-Sheet1-Unnamed_72
Genes (9): ADORA2A BMP4 CDK1 CDK4 DUSP3 MAPK1 MME OPRK1 PYGL

Column: Table_1.xlsx-Sheet1-Unnamed_73
Genes (8): FASN ME1 MMP16 NPY1R NQO1 P2RX7 ROCK2 SRC

Column: Table_1.xlsx-Sheet1-Unnamed_74
Genes (8): ABCC1 BMP1 CTSD FNTA HDAC11 ITGAL NOX4 PTK2

Column: Table_1.xlsx-Sheet1-Unnamed_75
Genes (8): ADORA2B BMP1 CASR GRK2 KDR MDM2 PRKCD PTAFR

Column: Table_1.xlsx-Sheet1-Unnamed_76
Genes (6): ADAM10 ADAM17 CMA1 MET MMP13 PRKCB

Column: Table_1.xlsx-Sheet1-Unnamed_77
Genes (7): ALOX5AP CCND1 CHEK1 MMP3 STAT6 TNF TYR

Column: Table_1.xlsx-Sheet1-Unnamed_78
Genes (8): ABL1 CA3 CDK2 CDK5R1 DRD1 PARP2 RET ROCK2

Column: Table_1.xlsx-Sheet1-Unnamed_79
Genes (8): ADAM17 BMP1 CCNE2 CDK3 DPP4 EPHA2 HTR3A PLK1

Column: Table_1.xlsx-Sheet1-Unnamed_80
Genes (7): AGTR1 CCNB3 CLK4 EPHB2 MDM2 MMP14 PIK3CG

Column: Table_1.xlsx-Sheet1-Unnamed_81
Genes (7): CDK2 CLK1 EPHA5 LCK MMP13 MMP7 PKN1

Column: Table_1.xlsx-Sheet1-Unnamed_82
Genes (7): CLK2 EPHA4 FAAH MET MMP12 PLK1 TACR3

Column: Table_1.xlsx-Sheet1-Unnamed_83
Genes (7): ADAM10 DYRK1B EPHA8 MMP8 NEK2 PDE4A SIRT3

Column: Table_1.xlsx-Sheet1-Unnamed_84
Genes (7): CA13 EPHA7 HSD17B3 IGF1R PDE4C SIRT1 STAT6

Column: Table_1.xlsx-Sheet1-Unnamed_85
Genes (6): AKR1A1 CAMK2B CSNK1G1 EPHB3 MAPK1 TGFBR1

Column: Table_1.xlsx-Sheet1-Unnamed_86
Genes (7): ACVR1 DUSP3 EPHA3 FLT3 HCRTR2 NEK6 RPS6KA1

Column: Table_1.xlsx-Sheet1-Unnamed_87
Genes (7): EPHB1 EPHX2 LCK MDM4 PDE4A PLA2G1B ROCK1

Column: Table_1.xlsx-Sheet1-Unnamed_88
Genes (7): CA5A ECE1 EPHA1 FKBP1A MAPK1 NR3C1 PDE4B

Column: Table_1.xlsx-Sheet1-Unnamed_89
Genes (7): AXL CCR3 CDC25B GSK3B PDE4C TNNC1 TNNI3K

Column: Table_1.xlsx-Sheet1-Unnamed_90
Genes (7): APEX1 CAMK2D GRIN1 ICAM1 KDM1A MAOB TACR3

Column: Table_1.xlsx-Sheet1-Unnamed_91
Genes (7): ADORA2A AKR1C3 ANPEP DPP4 ITGB2 MMP3 NUAK1

Column: Table_1.xlsx-Sheet1-Unnamed_92
Genes (7): ADORA2B AKR1C2 DPP7 FNTA MMP7 PITRM1 ROCK1

Column: Table_1.xlsx-Sheet1-Unnamed_93
Genes (7): AKR1C1 AKR1C3 DPP8 DRD2 HDAC5 PRKCZ PSENEN

Column: Table_1.xlsx-Sheet1-Unnamed_94
Genes (7): AKR1C3 HDAC11 NCSTN PDE4B SLC10A2 TAAR1 WEE1

Column: Table_1.xlsx-Sheet1-Unnamed_95
Genes (7): AKR1C4 APH1A CDK4 DPP4 HSD11B1 QDPR RAF1

Column: Table_1.xlsx-Sheet1-Unnamed_96
Genes (7): AKR1A1 CDK2 GSTP1 PDE10A PSEN1 S1PR3 TRPV1

Column: Table_1.xlsx-Sheet1-Unnamed_97
Genes (7): APH1B CCNB1 CCNE1 CTSK HSD17B2 MAPK8 S1PR1

Column: Table_1.xlsx-Sheet1-Unnamed_98
Genes (6): CDK3 JAK1 PFKFB3 PLG STK17B TGFBR1

Column: Table_1.xlsx-Sheet1-Unnamed_99
Genes (5): APP JAK2 MAPK1 MGLL PNMT

Column: Table_1.xlsx-Sheet1-Unnamed_100
Genes (5): ABHD6 FNTA MERTK MMP3 TUBB1

Column: Table_1.xlsx-Sheet1-Unnamed_101
Genes (5): HSP90AA1 MAOA MTOR SNCA TSPO

Column: Table_3.xlsx-Sheet1-Intersection; Table_3.xlsx-Sheet1-Gene_symbol; Table_3.xlsx-Sheet1-Name
Caption: be key targets for MQEF to exert anti-INFH through the PI3K-Akt signaling pathway ( **Supplementary Table 3**)  62 key targets for MQEF to exert anti-INFH through the PI3K-Akt signaling pathway. The intersection of 354 targets in the PI3K-Akt pathway with 597 targets in the MQEF were obtained by drawing Venn diagrams from the R package (Venn Diagram)  Click here for additional data file
Genes (62): AKT1 BCL2 BCL2L1 CCND1 CCND2 CCND3 CCNE1 CCNE2 CDK2 CDK4 CDK6 CHRM1 CHRM2 CSF1R EGFR EPHA2 ERBB2 FGF21 FGFR1 FLT1 FLT3 FLT4 GSK3B HSP90AA1 HSP90AB1 IGF1R IL2 INSR ITGA2B ITGB3 JAK1 JAK2 JAK3 KDR KIT MAP2K1 MAPK1 MCL1 MDM2 MET MTOR NFKB1 NGFR NTRK2 PDGFRB PDPK1 PIK3CA PIK3CB PIK3CD PIK3CG PIK3R1 PKN1 PPP2CA PTK2 RAF1 RELA RPS6KB1 RXRA SGK1 SYK TEK TLR4
